Source: Rummagene, which extracts columns of genes from supplementary tables. Genes are given as human symbols even where the study used another organism, and not in the table's order.

Genes (5): CCL2, CCL8, IL10, IL17A, TIMP1
Column: v1.xml-Table_3-Unnamed_0

Paper: PMC7332393
